Gene lists read by software from the paper's tables and supplementary files (Rummagene). Names were converted to human gene symbols, whatever the organism studied; row order is not kept.

Genes (15): PIK3C3 CALCOCO2 UVRAG PIK3R4 ATG4B ATG14 ATG12 ATG16L1 ATG5 BECN1 RUBCN ULK1 ULK2 AMBRA1 ATG7
Column: antioxidants-11-01747.nxml--Autophagy_Process
Caption: (4) cell proliferation. Autophagic and non-autophagic functions regulated by autophagy-related proteins are summarized in **Table 1**  Canonical and non-canonical function of autophagy-related proteininitiationULK1ULK2UVRAGATG9ATG14nucleationVPS15VPS34AMBRA1BECN1BIF-1RUBCNelongationATG4BATG5ATG7ATG12ATG16L1cargo selectionNDP52p62fusion

Paper: PMC9495910
